Paper: PMC8481783
Gene lists read by software from the paper's tables and supplementary files (Rummagene). Names were converted to human gene symbols, whatever the organism studied; row order is not kept.

Column: fcell-09-732370.nxml--Gene_name
Caption: edge does not exist originally or after link prediction, that entry remains a “0.” **Table 3**  New muscle atrophy gene disease associations predicted by random walk network measure and GNNATF3PTENTNFRSF19BCL6EEF1B2UBASH3AZMIZ1PTPN22AAMPNOTCH1CDKN1BFAM167ADNMT3BATF7IPFADS1
Genes (15): AAMP, ATF3, ATF7IP, BCL6, CDKN1B, DNMT3B, EEF1B2, FADS1, FAM167A, NOTCH1, PTEN, PTPN22, TNFRSF19, UBASH3A, ZMIZ1
